Paper: PMC7373232
Gene lists read by software from the paper's tables and supplementary files (Rummagene). Names were converted to human gene symbols, whatever the organism studied; row order is not kept.

Column: ns-02-ns20180141.nxml--Gene_symbol
Caption: MIM: 606404, and potassium voltage-gated channel, shaker-related subfamily, β member 3 (KCNAB3, MIM: 604111) (**Table 2**)  Summary of neuronal ion channel gene expression in TAF1-depleted cells by qRT-PCR array analysisASIC2ASIC3KCNJ14CACNG4KCNAB3CACNA1GHCN2KCNH2
Genes (8): ASIC2, ASIC3, CACNA1G, CACNG4, HCN2, KCNAB3, KCNH2, KCNJ14
